Paper: PMC11259713
Gene lists read by software from the paper's tables and supplementary files (Rummagene). Names were converted to human gene symbols, whatever the organism studied; row order is not kept.

Column: mmc1.xlsx-Supplementary_Table_S3-Unnamed_4
Genes (13): CELF2 KHDRBS1 KHDRBS3 KHSRP MBNL1 QKI RBM5 SF1 SRSF2 SRSF3 SRSF9 YBX1 ZRANB2
